Paper: PMC11322875
Gene lists read by software from the paper's tables and supplementary files (Rummagene). Names were converted to human gene symbols, whatever the organism studied; row order is not kept.

Column: 487Supple.pdf-0-Gene
Genes (12): PSMB8, COL18A1, COL3A1, MFAP4, GALNT7, MME, COL5A2, COL7A1, COL4A3, LIFR, COL9A3, NPR3
